Gene lists read by software from the paper's tables and supplementary files (Rummagene). Names were converted to human gene symbols, whatever the organism studied; row order is not kept.

Genes (7): GAPDH ID1 NOG SERPINE1 SKI THBS1 VEGFA
Column: CAS-110-2063-s003.docx-0-Gene
Caption: and subjected to qRT‐PCR analysis as previously described.7 Primer sequences are described in Table **S1**  Click here for additional data file

Paper: PMC6550129
